Paper: PMC6598397
Gene lists read by software from the paper's tables and supplementary files (Rummagene). Names were converted to human gene symbols, whatever the organism studied; row order is not kept.

Column: fonc-09-00488.nxml--Gene_symbol
Caption: they were features with non-zero coefficients in the LASSO logistic regression model (Figures 3A,B; **Table 2**)  Details of LASSO-selected genes in differential expression analysisSFTPA2CES1NOS2SCGB3A1MMP1AKR1B1VNN2SPRR2FSLC39A2UGT2B15SUSD2ANPEPGALR2GPAT2ID4SLC10A4KISS1LARP7ALDH3A1ERVMER34-1HBBOSGIN1GUF1EFCAB1METTL7BATP6V0A1AP002990.1KLHDC9GAS6HS3ST1FAM219ACD177KLRF1FOXL2FMNL2TGS1SKILRPRMMED28KRT23EDEM1GRAMD2ASMOC1KPNA7NOP14ATG4CCRHC2orf88
Genes (47): AKAP19, AKR1B1, ALDH3A1, ANPEP, ATG4C, ATP6V0A1, CD177, CES1, CLXN, CRH, EDEM1, ERVMER34-1, FAM219A, FMNL2, FOXL2, GALR2, GAS6, GPAT2, GRAMD2A, GUF1, HBB, HS3ST1, ID4, KISS1, KLHDC9, KLRF1, KPNA7, KRT23, LARP7, MED28, MMP1, NOP14, NOS2, OSGIN1, RPRM, SCGB3A1, SFTPA2, SKIL, SLC10A4, SLC39A2, SMOC1, SPRR2F, SUSD2, TGS1, TMT1B, UGT2B15, VNN2

Column: Table_1.XLSX-Table_S5-Supplementary_Table_S5_Selected_features_with_nonzero_coefficients_in_the_LASSO_logistic_regression_model
Caption: 180 differentially expressed genes (p < 0.05, false discovery rate (FDR) <0.05, Figure 2A; **Supplementary Table S1**  Click here for additional data file
Genes (46): AKR1B1, ALDH3A1, ANPEP, ATG4C, ATP6V0A1, CD177, CES1, CLXN, CRH, EDEM1, ERVMER34-1, FAM219A, FMNL2, FOXL2, GALR2, GAS6, GPAT2, GRAMD2A, GUF1, HBB, HS3ST1, ID4, KISS1, KLHDC9, KLRF1, KPNA7, KRT23, LARP7, MED28, MMP1, NOP14, NOS2, OSGIN1, RPRM, SCGB3A1, SFTPA2, SKIL, SLC10A4, SLC39A2, SMOC1, SPRR2F, SUSD2, TGS1, TMT1B, UGT2B15, VNN2
